Source: Rummagene, which extracts columns of genes from supplementary tables. Genes are given as human symbols even where the study used another organism, and not in the table's order.

Genes (23): PLCE1, PAX4, CDKAL1, RSU1, GCK, LRP2, KCNQ1, FSTL4, TSC1, MTNR1B, G6PC2, RBM15B, TBCD, CDC123, IDE, PARP12, QTGAL, HBS1L, TAFA5, TMC6, FN3KRP, SLC10A7, GCKR
Column: biomedicines-12-00157.nxml-Table_1-Gene

Paper: PMC10813301
